Paper: PMC9947029 (part 1 of 6)
Source: Rummagene, which extracts columns of genes from supplementary tables. Genes are given as human symbols even where the study used another organism, and not in the table's order.

Column: 125_2022_5856_MOESM2_ESM.xlsx-ESM_Table_7-Unnamed_1
Caption: The human RREB**1**  (XLSX 1002 kb)
Genes (2082): AAK1, AARD, AARS1, ABCA2, ABCB1, ABCC1, ABCC10, ABCC5, ABCC6, ABCG1, ABHD14B, ABHD15, ABI2, ABTB2, ACACA, ACACB, ACAD10, ACADS, ACADVL, ACAP3, ACE, ACOT7, ACP2, ACP7, ACSL1, ACTB, ACTG1, ADAM15, ADAM19, ADAM22, ADAM23, ADAMTS8, ADAMTSL1, ADAP2, ADCY1, ADCY3, ADCY6, ADCY8, ADCYAP1, ADGRA2, ADGRB2, ADGRG1, ADGRV1, ADI1, ADIPOR2, ADISSP, AFAP1, AFF3, AGO1, AGPAT2, AGRN, AGTPBP1, AJM1, AK4, AKAP12, AKR1B1, AKT1, AKT3, ALAD, ALCAM, ALDH1A1, ALDH5A1, ALDH6A1, ALDOA, ALG12, ALG3, ALMS1, ALOX5, ALPK3, AMN, AMN1, AMOTL1, AMPD2, ANAPC5, ANGEL1, ANK2, ANK3, ANKFY1, ANKRD13B, ANKRD33, ANKRD52, ANKRD6, ANKRD65, ANKZF1, ANO3, ANP32B, ANP32E, ANTXR1, ANTXR2, ANXA10, ANXA4, ANXA5, ANXA7, AOPEP, AP1S2, AP1S3, AP3M2, APBA1, APBB1, APC2, APLP1, APMAP, APOB, APOL2, APP, APRT, ARF5, ARG2, ARHGAP11A, ARHGAP19, ARHGAP21, ARHGAP23, ARHGAP31, ARHGAP33, ARHGAP44, ARHGAP6, ARHGEF10L, ARHGEF11, ARHGEF26, ARHGEF3, ARHGEF40, ARHGEF9, ARID3A, ARID5B, ARL10, ARL2BP, ARL3, ARL4C, ARL6, ARL6IP1, ARL6IP5, ARLN, ARNT2, ARPC2, ARPP19, ARRB2, ARRDC1, ARSA, ARSD, ARSL, ASAH1, ASAP1, ASAP2, ASCL2, ASIC1, ASNS, ASPDH, ASPH, ASPHD2, ASPNAT, ASTN1, ATAD2, ATCAY, ATF6, ATG16L2, ATG2A, ATG5, ATG9A, ATL1, ATL3, ATP13A1, ATP13A3, ATP1A3, ATP1B1, ATP2A2, ATP2A3, ATP2B4, ATP6AP2, ATP6V0E2, ATP6V1B1, ATP8A1, ATP8A2, ATP8B2, ATRAID, ATRNL1, AUP1, AUTS2, B3GALNT1, B3GALT5, B4GALNT1, B4GALNT3, B4GALNT4, B4GALT6, BAALC, BAHD1, BAIAP3, BCAM, BCAP29, BCAP31, BCAS4, BCAT2, BCL2L1, BCL2L13, BCOR, BDH1, BEX1, BEX4, BEX5, BIN1, BIRC5, BLCAP, BLM, BLOC1S6, BLTP1, BLTP3A, BMAL2, BMERB1, BOC, BRD10, BRINP2, BRSK1, BSG, BTBD1, BTBD19, BTBD3, BTBD7, BTD, BTG3, BTN1A1, BUB1, BUB3, C11orf21, C12orf57, C14orf132, C1D, C1QL1, C1QTNF6, C1orf116, C1orf210, C21orf91, C22orf42, C2CD2, C2CD2L, C2CD5, C4orf46, C6orf120, CA11, CABIN1, CABLES1, CACFD1, CACNA1A, CACNA1G, CACNA1H, CACNA2D1, CACNA2D2, CACNB1, CACNB3, CACNG4, CAD, CALCOCO1, CALM1, CALM2, CALR, CALU, CAMK2A, CAMK2N1, CAMK4, CAMSAP1, CAMSAP2, CAMSAP3, CAP1, CAPN15, CAPN2, CAPS, CARD10, CARMIL3, CASR, CAT, CATSPERT, CBARP, CBFA2T3, CBL, CBLB, CBR1, CBX1, CBX3, CC2D2A, CCDC121, CCDC136, CCDC181, CCDC184, CCDC198, CCDC47, CCDC57, CCDC74A, CCDC74B, CCDC8, CCDC88B, CCDC88C, CCKBR, CCNA1, CCNB1, CCNC, CCNE2, CCNG1, CCNG2, CCP110, CCSAP, CD151, CD164, CD200, CD274, CD302, CD44, CD46, CD81, CD99, CDC42EP3, CDCA5, CDCA7, CDCP1, CDH1, CDH17, CDH22, CDH6, CDHR1, CDHR2, CDHR5, CDK1, CDK10, CDK5R1, CDK5R2, CDK5RAP3, CDKN1C, CDKN2AIP, CDKN2C, CDKN2D, CDS1, CDS2, CEACAM1, CELF3, CELF4, CELF5, CELSR1, CEMIP2, CEND1, CENPB, CENPE, CENPF, CENPO, CENPV, CEP126, CEP170, CEP55, CEP68, CEP97, CERCAM, CERS1, CERS5, CERS6, CES4A, CFAP157, CFAP276, CFAP70, CFAP90, CFL1, CFL2, CFLAR, CGN, CHD7, CHGA, CHGB, CHID1, CHML, CHMP3, CHN1, CHRNA1, CHST11, CHST2, CHST8, CIB1, CIBAR2, CIT, CKAP2, CKAP2L, CKAP5, CLASP2, CLCN4, CLCN5, CLDN18, CLDN9, CLIP2, CLIP3, CLMP, CLN8, CLPTM1, CLSTN1, CLSTN2, CLSTN3, CMAS, CMIP, CMTM6, CNGA3, CNGB1, CNIH2, CNKSR2, CNKSR3, CNNM2, CNNM3, CNOT12, CNRIP1, CNTNAP2, COA3, COASY, COBLL1, COL27A1, COL4A2, COL8A2, CORO1A, CORO1B, CORO1C, CORO2A, COTL1, CPA1, CPD, CPLX2, CPNE2, CPNE4, CPNE5, CPOX, CPT1A, CPT1C, CREBRF, CREG1, CRELD1, CRIM1, CRIP2, CRMP1, CROT, CRTC1, CRYBA2, CRYBG3, CSGALNACT1, CSGALNACT2, CSNK1D, CSNK1E, CSRNP2, CSRP1, CTBP2, CTBS, CTDSP1, CTDSPL, CTDSPL2, CTIF, CTNNA2, CTNND2, CTPS2, CTSB, CTSD, CTSF, CTSL, CTTNBP2NL, CTXN1, CUL1, CUL7, CUL9, CXCL1, CXCL12, CYB5D1, CYB5R2, CYCS, CYFIP1, CYFIP2, CYLD, CYP2U1, CYRIB, D2HGDH, DAAM1, DAB1, DAB2IP, DBF4, DBN1, DCAF12, DCAF8, DCDC1, DCHS1, DCK, DCLK1, DCX, DDC, DDR1, DDX17, DDX56, DEF8, DEK, DENND2D, DENND4B, DEPDC1B, DEPTOR, DERL1, DGCR6, DGKG, DGKH, DGKI, DHCR24, DHRS2, DHX32, DHX40, DICER1, DIRAS2, DIRAS3, DIXDC1, DKK3, DLG1, DLG2, DLG4, DLG5, DLGAP5, DLL4, DMRT2, DNAJB5, DNAJC3, DNHD1, DNM2, DNPH1, DOCK1, DOCK11, DOCK8, DPH1, DPP4, DPP6, DPP7, DPY19L4, DPYSL2, DPYSL5, DR1, DRAP1, DRD2, DSC2, DSCAM, DSCC1, DSG2, DST, DSTN, DTD1, DTX1, DUS1L, DUSP26, DUSP4, DUSP6, DUSP8, DUSP9, DYNC1H1, DYRK1B, DZIP1, DZIP3, E2F1, E2F7, EBF1, EBF3, ECE1, ECH1, ECHS1, ECT2, EDA, EDEM3, EEF2K, EEIG2, EFNB3, EGFL7, EHBP1, EHD1, EID1, EIF1, EIF2AK4, EIF2S1, EIF4E3, EIF4G3, ELAPOR1, ELAPOR2, ELAVL2, ELAVL3, ELAVL4, ELFN2, ELK4, ELOVL2, ELOVL4, ELOVL6, EMB, EMID1, EML6, ENAM, ENC1, ENO2, ENOSF1, ENTPD1, ENTPD3, ENTPD4, ENTPD5, EPAS1, EPCAM, EPDR1, EPHB2, EPOR, EPS8L2, EPS8L3, ERC1, ERGIC1, ERGIC3, ERLIN2, ERMN, ERO1B, ERP29, ESAM, ESPNL, ESRP2, ESYT1, ETNK1, ETS1, ETV5, EVI5, EWSR1, EXOC2, EXOC3, EZR, F10, FADS2, FADS3, FAIM2, FAM107B, FAM110C, FAM120A, FAM131A, FAM131B, FAM135A, FAM135B, FAM13B, FAM13C, FAM168A, FAM171A2, FAM171B, FAM216A, FAM219A, FAM234A, FAM234B, FAM241B, FAM3A, FASN, FASTK, FBRSL1, FBXL16, FBXO17, FBXO21, FBXW2, FBXW5, FCGRT, FEN1, FER1L5, FERMT2, FGF14, FGF2, FGF5, FGFR3, FGFR4, FHDC1, FHL1, FHOD1, FHOD3, FIBP, FKBP4, FKRP, FLNA, FMN1, FMN2, FMNL1, FN1, FNBP1L, FNDC3A, FNDC5, FOXA3, FOXJ1, FOXN3, FOXP2, FOXP4, FREM2, FRMD5, FRRS1L, FRY, FSD1, FSD1L, FSTL1, FTCD, FTL, FUCA1, FUCA2, FURIN, FUT1, FUT8, FXYD2, FXYD3, FXYD6, FYN, FYTTD1, FZD5, FZD7, G2E3, GAA, GAB3, GABPB2, GABRB3, GABRQ, GAD2, GADD45A, GALNT16, GALNT18, GAP43, GAREM2, GC, GCAT, GCH1, GCHFR, GCN1, GCNT1, GDAP1, GDAP1L1, GDF11, GDI1, GGCX, GGT7, GHDC, GIPR, GIT1, GJD2, GLB1, GLRX, GMFB, GNA13, GNAI1, GNAZ, GNB2, GNG3, GNS, GOLM1, GOLPH3L, GPAA1, GPBAR1, GPC3, GPER1, GPR119, GPR153, GPR160, GPR173, GPR179, GPR27, GPR37, GPR68, GPR85, GPRC5C, GPRIN1, GPX2, GPX4, GRAMD1A, GRAMD1B, GRB7, GRHL3, GRIK5, GRK3, GRM2, GRM4, GRN, GSE1, GSPT2, GSS, GTF2A1, GTSE1, GXYLT1, GYG2, H1-10, H2AC6, H6PD, HABP4, HADH, HAP1, HCAR1, HCN1, HCN2, HCN4, HDAC9, HDDC3, HDGFL3, HDLBP, HECTD1, HEG1, HEPACAM2, HERC3, HERPUD1, HGSNAT, HIKESHI, HIPK3, HK1, HKDC1, HLA-A, HLA-E, HLF, HMGB1, HMGB2, HMGN2, HMGN5, HNF1A, HNRNPA0, HNRNPA1, HNRNPA3, HNRNPD, HNRNPUL1, HOMER2, HOOK1, HOOK2, HOOK3, HOPX, HPCA, HPCAL4, HPRT1, HPSE, HS6ST1, HSBP1L1, HSD3B7, HSDL1, HSP90B1, HSPA12A, HSPA13, HSPA2, HSPA5, HSPG2, HTT, HUNK, HUWE1, HYCC2, IARS1, IBTK, ICA1L, ID2, ID4, IDE, IDH1, IDH3G, IDS, IDUA, IFI6, IFNGR2, IFT70A, IGDCC3, IGDCC4, IGF2, IGFALS, IGSF9, IGSF9B, IL13RA2, IL17RC, IL6R, IMPDH1, INA, INPP4A, INS, INSR, INSYN1, INTS1, INTS2, INTS3, INTS5, IPMK, IQGAP1, IQSEC1, IRF2BPL, IRS2, ISL1, ISYNA1, ITGA1, ITGA2, ITGA7, ITGB1, ITGB1BP1, ITGB5, ITM2C, JAG2, JAKMIP1, JAKMIP2, JAM2, JAM3, JARID2, JMY, JPT1, JUND, KANK2, KAT2A, KAT2B, KATNAL1, KBTBD2, KBTBD4, KBTBD8, KCNA3, KCNB2, KCND3, KCNH3, KCNH4, KCNH6, KCNJ9, KCNK10, KCNK12, KCNK16, KCNN3, KCNQ2, KCNT2, KCTD10, KCTD16, KCTD17, KCTD7, KDM3B, KDM4B, KHDRBS1, KHK, KIAA0319, KIAA0319L, KIAA1614, KIDINS220, KIF11, KIF12, KIF15, KIF18B, KIF19, KIF1A, KIF1B, KIF1C, KIF21B, KIF2A, KIF3A, KIF3C, KIF5A, KIF5C, KIFAP3, KIFC1, KIFC3, KLF12, KLF13, KLF7, KLHDC8A, KLHDC8B, KLHL14, KLHL2, KLHL21, KLHL29, KNDC1, KNL1, KPNA2, KRT18, KRT8, L1CAM, LAMA5, LAMB1, LANCL1, LARGE2, LARP4, LBR, LCN12, LDB3, LDHB, LENG8, LFNG, LGALS3BP, LGALSL, LGI2, LGMN, LHFPL6, LHX2, LIMCH1, LIN7A, LIPA, LIPG, LIX1L, LLGL2, LMAN1, LMAN2, LMBR1, LMF1, LMF2, LMNA, LMTK3, LOXL3, LPAR6, LPCAT2, LPGAT1, LPIN1, LPP, LRATD2, LRBA, LRCH2, LRFN2, LRIG1, LRIG3, LRP11, LRP12, LRP3, LRP4, LRP5, LRP8, LRPAP1, LRRC20, LRRC4, LRRC41, LRRC45, LRRC47, LRRC49, LRRC4B, LRRC8A, LRRC8B, LRRC8C, LRRTM3, LSAMP, LSS, LZTS1, MAB21L4, MACO1, MACROD2, MACROH2A1, MAF, MAGED2, MAGEF1, MAMDC4, MAML2, MAML3, MAN1A1, MAN1B1, MAN2A2, MAN2B2, MAN2C1, MAP1A, MAP1B, MAP2, MAP3K12, MAP3K2, MAP3K9, MAP4K2, MAP4K4, MAP6, MAP7D2, MAPK10, MAPK13, MAPK8IP2, MAPKAPK3, MAPRE1, MAPRE2, MARCHF6, MARCHF8, MARCKS, MARF1, MARVELD3, MAST1, MAST4, MATCAP2, MATN2, MATR3, MAVS, MBNL3, MBOAT2, MCCC2, MCF2L2, MCM5, MCUB, MDGA1, MDK, MDN1, ME1, MECOM, MED12L, MED4, MEF2A, MEGF9, MEIOC, MEX3A, MEX3B, MEX3C, MFAP2, MFAP4, MFSD2A, MFSD6, MGAM, MGAT4A, MGAT5, MIB2, MICAL1, MICAL2, MICU3, MIGA1, MINK1, MKI67, MKNK2, MLEC, MLLT11, MLXIPL, MMD, MMP15, MMP16, MMP2, MMP24, MOB1B, MOGS, MORN4, MOSPD2, MPP2, MRFAP1L1, MRPL24, MRRF, MSH5, MSRB1, MSS51, MTCL1, MTCL2, MTHFD2, MTMR10, MTMR11, MTMR7, MTPN, MTSS1, MTSS2, MTURN, MTUS1, MYADM, MYBL1, MYBL2, MYCL, MYCN, MYDGF, MYH14, MYO10, MYO15B, MYO18A, MYO1C, MYO5A, MYO5B, MYO5C, MYOM1, MYRF, MZT1, NAAA, NAALADL1, NACAD, NADSYN1, NAGLU, NALCN, NAP1L1, NAP1L3, NAP1L5, NAPEPLD, NARS2, NAV1, NBEAL2, NBPF1, NCAM1, NCAPG, NCAPG2, NCOA7, NCR3LG1, NCS1, NDC80, NDN, NDRG1, NDRG4, NDUFA6, NEBL, NECAB2, NECAB3, NECAP1, NEDD4L, NEGR1, NEK9, NELL2, NETO1, NETO2, NEURL1B, NFASC, NFAT5, NFATC2IP, NFKB1, NFKB2, NFKBIZ, NHS, NIBAN1, NID1, NINJ1, NIPA1, NIPAL1, NKAIN1, NKX6-3, NLGN2, NLRP1, NME3, NMNAT2, NMRK1, NNAT, NOL4, NOMO1, NOVA1, NOVA2, NPEPL1, NPR1, NPTX2, NPTXR, NQO2, NR2F6, NRCAM, NRG1, NRG2, NRGN, NRXN1, NRXN2, NSD2, NSMF, NT5DC1, NT5DC2, NT5E, NTAN1, NTM, NTN1, NTN3, NUBP2, NUCB2, NUDT11, NUDT12, NUDT21, NUF2, NUMB, NUSAP1, NWD1, NXPE3, NYAP1, NYNRIN, OAT, OAZ1, OBSL1, OCA2, OCIAD2, ODR4, OGT, OLFM1, OLFM2, OPA1, OPCML, ORAI1, ORAI2, ORC6, OS9, OTULINL, P3H3, P4HA2, P4HB, PACRG, PACS1, PACSIN3, PAFAH1B1, PAFAH1B2, PAIP2, PAIP2B, PAK5, PALM, PALM3, PAM, PAN2, PANK2, PANK3, PAPLN, PAPSS2, PARN, PARP4, PASK, PAX5, PBLD, PBRM1, PBXIP1, PC, PCBP4, PCDH1, PCDH20, PCGF2, PCLO, PCNX2, PCNX3, PCP4, PCP4L1, PCSK2, PCSK9, PCYOX1, PCYT1B, PCYT2, PDCD5, PDCD6IP, PDE1A, PDE4D, PDGFC, PDGFD, PDIA3, PDIA4, PDIA6, PDXDC1, PDZD2, PDZD4, PDZK1, PEA15, PEG10, PEG3, PER3, PFKFB2, PFKFB4, PFKL, PFKP, PFN2, PGAP1, PGAP4, PGAP6, PGD, PGM2L1, PGPEP1, PHACTR2, PHACTR3, PHF19, PHKA2, PHKB, PHLDB1, PHLDB2, PHPT1, PHTF2, PHYHIP, PI4KB, PIANP, PIGN, PIGO, PIGQ, PIGS, PIGZ, PIK3CB, PIK3R3, PIM1, PIN1, PINK1, PIP4K2B, PIPOX, PISD, PITHD1, PITPNM2, PJA1, PKD1, PKIA, PKN2, PLA2G4A, PLAGL1, PLAGL2, PLCB4, PLCH2, PLCL2, PLCXD1, PLD3, PLEC, PLEKHF2, PLEKHG1, PLEKHG2, PLEKHH1, PLEKHO1, PLIN2, PLK2, PLOD1, PLOD3, PLP2, PLPPR5, PLXDC2, PLXNA2, PM20D2, PMAIP1, PNMA1, PNMA2, PNMA3, PNMA8A, PNP, PNPLA7, PODXL, PODXL2, POLD2, POLR3E, POLRMT, POMT2, POPDC1, POR, POU2F2, PPA1, PPARA, PPFIA2, PPFIA4, PPL, PPP1R15B, PPP1R16A, PPP1R17, PPP1R18, PPP1R9A, PPP2R2B, PPP4R1, PPP6R2, PPP6R3, PPT1, PRAF2, PRDX5, PRDX6, PRELID3B, PRICKLE3, PRKAA2, PRKACB, PRKAR1A, PRKAR2B, PRKCE, PRKCSH, PROC, PRODH, PRPH, PRPS2, PRR11, PRR5, PRRG4, PRRT3, PRSS12, PRTFDC1, PRUNE1, PRXL2B, PSD, PSD4, PSIP1, PSPH, PTGDR2, PTGR1, PTGS2, PTH2R, PTK7, PTOV1, PTPN12, PTPRA, PTPRF, PTPRM, PTPRN2, PTPRU, PTTG1, PURB, PURG, PYCR1, QDPR, QKI, QPCT, QSOX1, QTRT1, RAB11FIP4, RAB12, RAB26, RAB27B, RAB28, RAB33A, RAB33B, RAB39B, RAB3C, RAB3D, RAB6B, RAB8B, RABEP2, RABGAP1L, RACGAP1, RAD17, RAD51AP1, RADX, RAI14, RAMP1, RAN, RAP1B, RAP1GAP, RAP2B, RAPH1, RASAL1, RASD1, RASGRF1, RASSF1, RASSF4, RASSF6, RBFOX2, RBL2, RBM47, RBMS1, RC3H2, RCAN1, RCAN2, RCN1, RCN3, RCOR2, RDH10, REEP1, REEP2, REEP5, RELT, RETREG1, RFK, RFNG, RFX2, RFX7, RGL1, RGL3, RGS10, RGS4, RGS9, RHEB, RHOBTB1, RHOBTB2, RHOBTB3, RHOC, RHOQ, RIMKLA, RIMS3, RIOK1, RIPPLY3, RIT1, RNASET2, RNF112, RNF128, RNF13, RNF130, RNF144A, RNF150, RNF157, RNF213, RNPEPL1, ROCK1, RPGRIP1L, RPL24, RPL3, RPL38, RPS20, RPS6KA1, RPS6KA3, RPS6KB2, RPS7, RRBP1, RREB1, RRM1, RRM2, RRP12, RSAD1, RTL6, RTN1, RTN4, RUBCN, RUFY3, RUNDC3A, RUSF1, RXRA, RYBP, S100A10, S100A6, SAMD3, SAMD9, SARM1, SAT1, SATB1, SBK1, SCAMP5, SCAP, SCARB2, SCG2, SCG5, SCGN, SCML1, SCML2, SCN2A, SCN3A, SCN4B, SCOC, SCRN3, SDC1, SDC2, SDC3, SDCBP, SDK2, SEC16A, SEC23A, SEC24D, SEL1L, SEL1L3, SELENOP, SEMA4F, SEMA5A, SEMA5B, SEMA6A, SEMA6D, SEPTIN11, SEPTIN9, SERBP1, SERF2, SERINC2, SERPINA10, SERPINA6, SERPINB1, SERPINB6, SERPINE2, SERPINH1, SERPINI1, SESN3, SETD7, SEZ6, SEZ6L, SFTPA1, SGCB, SGCD, SGIP1, SGK2, SGMS2, SGPL1, SGSM3, SH3BP5, SH3GL2, SH3GL3, SH3GLB1, SH3PXD2A, SH3PXD2B, SH3TC1, SHF, SHISA5, SHISA7, SHISAL1, SHOX2, SHROOM2, SIDT1, SIDT2, SIGIRR, SIGMAR1, SIL1, SIM1, SINHCAF, SIRPA, SKA1, SKA2, SKP2, SLC11A2, SLC12A6, SLC15A1, SLC16A2, SLC16A3, SLC17A6, SLC18A2, SLC19A2, SLC1A4, SLC20A1, SLC22A17, SLC25A10, SLC25A13, SLC25A23, SLC25A24, SLC25A36, SLC25A53, SLC26A1, SLC26A6, SLC27A2, SLC29A1, SLC29A4, SLC2A1, SLC2A2, SLC2A4RG, SLC30A8, SLC32A1, SLC33A2, SLC34A3, SLC35A5, SLC35B2, SLC35H1, SLC36A1, SLC37A4, SLC38A10, SLC38A2, SLC38A3, SLC39A10, SLC39A11, SLC39A13, SLC39A6, SLC41A2, SLC44A1, SLC44A3, SLC46A1, SLC4A10, SLC4A11, SLC4A2, SLC4A8, SLC50A1, SLC6A15, SLC6A6, SLC7A2, SLC7A5, SLC9A2, SLC9B2, SLCO5A1, SLK, SMAD2, SMAD3, SMARCA2, SMARCD1, SMARCD2, SMARCD3, SMC4, SMIM13, SMIM45, SMPD2, SMPD3, SMPDL3B, SMTN, SMTNL2, SMURF2, SNAP23, SNAP25, SNAP91, SNAPC4, SNCA, SNED1, SNRNP200, SNX17, SNX21, SNX7, SOCS4, SORBS1, SOWAHA, SOWAHC, SOX11, SOX4, SPAG5, SPAG9, SPART, SPATA20, SPATA2L, SPATC1L, SPATS2L, SPC25, SPG11, SPG7, SPINT2, SPIRE2, SPN, SPPL2B, SPR, SPSB3, SPTBN2, SPTBN4, SPTSSA, SRCAP, SRCIN1, SRD5A3, SREBF1, SREBF2, SRI, SRPRA, SRRM2, SSBP3, SSH3, SSTR2, SSTR5, SSX2IP, ST6GAL1, ST6GALNAC5, STAC, STAP2, STARD10, STAT2, STC2, STIL, STK10, STK24, STK36, STK38L, STK4, STK40, STMN1, STMN2, STRA6, STRN4, STX1A, STX2, STXBP1, STYX, SUCLG2, SULF2, SUMF2, SUMO2, SURF4, SUSD4, SUSD6, SV2A, SV2B, SYN1, SYNGAP1, SYNGR3, SYNJ2, SYNPO2, SYT11, SYT5, SYT9, SYTL1, SYTL5, SZT2, TACC1, TACC2, TAF9, TAF9B, TAGLN3, TANC2, TAPBP, TAS1R3, TBC1D1, TBC1D13, TBC1D16, TBC1D4, TBC1D5, TBC1D9, TBC1D9B, TBL1X, TBPL1, TCEAL2, TCEAL3, TCEAL4, TCEAL5, TCEAL6, TCEAL7, TCF19, TCF25, TCF4, TCIM, TCN2, TCP11L1, TEAD1, TEAD3, TECPR1, TECR, TEF, TENM2, TENM3, TENM4, TEP1, TERF2IP, TEX264, TFCP2L1, TFF1, TFF3, TGFBR3, THEM6, TIA1, TIAM1, TIMM10B, TIMM17B, TIMP2, TKFC, TLCD3B, TLE5, TLNRD1, TM7SF2, TMBIM6, TMED5, TMED6, TMEFF2, TMEM106B, TMEM106C, TMEM108, TMEM117, TMEM130, TMEM132A, TMEM132D, TMEM147, TMEM14A, TMEM151B, TMEM161A, TMEM169, TMEM175, TMEM178B, TMEM181, TMEM184A, TMEM200A, TMEM200C, TMEM214, TMEM219, TMEM237, TMEM245, TMEM248, TMEM254, TMEM255A, TMEM33, TMEM37, TMEM41A, TMEM50B, TMEM53, TMEM59, TMEM59L, TMEM65, TMEM94, TMEM98, TMIE, TMOD1, TMOD2, TMPRSS6, TMSB10, TMSB15A, TMSB15B, TMSB4X, TMTC2, TMTC4, TNFRSF14, TNIP1, TNKS, TNRC18, TNRC6B, TOP2A, TOR4A, TP53BP1, TP53I13, TP53INP2, TPCN1, TPH2, TPK1, TPM1, TPM4, TPP1, TPPP3, TPRA1, TPRG1L, TPST1, TPX2, TRABD, TRAK2, TRAM2, TRANK1, TRAPPC12, TRAPPC2, TRAPPC9, TRIM14, TRIM2, TRIM28, TRIM3, TRIM37, TRIM46, TRIM65, TRIM8, TRIM9, TRIO, TRIP11, TRNP1, TRO, TRPA1, TRPC1, TRPC4, TRPM2, TRPM5, TRPM8, TSHZ2, TSLIG3B, TSPAN11, TSPAN12, TSPAN14, TSPAN32, TSPAN7, TSPEAR, TSPYL4, TTBK1, TTC12, TTC9, TTC9B, TTL, TTLL6, TTLL7, TTN, TTR, TTYH3, TUB, TUBA1A, TUBA1B, TUBA4A, TUBB, TUBB2A, TUBB2B, TUBB3, TUBB6, TUBG1, TUBGCP6, TUFM, TUG1, TUNAR, TWF1, TXNRD1, TXNRD2, UAP1L1, UBE2C, UBE2G2, UBE2S, UBFD1, UBQLN4, UBTF, UBXN11, UBXN6, UCHL1, UCKL1, UFL1, UGT3A1, UGT8, UHMK1, ULBP1, ULK3, URM1, USO1, USP13, USP19, USP2, USP24, USP49, UTRN, VAPB, VASH1, VAT1, VAT1L, VAV3, VCP, VDAC1, VEGFA, VEGFB, VKORC1L1, VMA21, VPS54, VWA1, VWA5B1, VWA5B2, VWA7, VWA8, WASF1, WASF3, WASHC4, WDR1, WDR19, WDR82, WFS1, WIPI1, WNT5A, WNT5B, WWC1, XBP1, XK, XYLT1, YEATS2, YIF1A, YPEL1, YWHAB, YWHAQ, YWHAZ, ZBED5, ZBTB33, ZBTB38, ZBTB4, ZBTB42, ZBTB46, ZBTB7A, ZBTB7B, ZC2HC1A, ZCCHC12, ZCCHC18, ZDBF2, ZDHHC12, ZDHHC14, ZDHHC2, ZDHHC9, ZFAND5, ZFP36L2, ZFP90, ZFTA, ZFTRAF1, ZHX3, ZMAT4, ZMYND11, ZNF268, ZNF273, ZNF286A, ZNF300, ZNF365, ZNF512B, ZNF518A, ZNF528, ZNF544, ZNF608, ZNF711, ZNF738, ZNF883, ZNRF1, ZSWIM8, ZWILCH
